Paper: PMC11101872 (part 4 of 5)
Source: Rummagene, which extracts columns of genes from supplementary tables. Genes are given as human symbols even where the study used another organism, and not in the table's order.

Column: mmc1.xlsx-ST_DEA_annotation-Unnamed_5
Genes (377): AADAC, AAMDC, ABCA1, ABCB1, ABCC3, ABCG1, ABLIM1, ACADVL, ACAT2, ACLY, ACSF2, ACTA2, ADAMTS1, ADIRF, AEBP1, AHNAK, ALPL, AOX1, APOD, APOE, ARFGAP3, ARHGEF40, AS3MT, ATF3, ATP2B4, ATP5F1B, ATRNL1, AVPI1, AVPR1A, BGN, BHLHE40, BOC, BTG2, C11orf96, C19orf33, C1R, C1S, C1orf198, C3, C7, CALD1, CAMK1, CAVIN1, CAVIN2, CBLN4, CCN1, CCN2, CCN3, CCND3, CD14, CD55, CD74, CD81, CDH11, CDH23, CEBPD, CFH, CHCHD2, CHGA, CIMIP2B, CLTB, CNN2, COL12A1, COL16A1, COL1A1, COL1A2, COL6A1, COL6A2, COL6A3, CPE, CREBZF, CRIM1, CRISPLD2, CRYAB, CSDC2, CTNNAL1, CXCL12, CYB561A3, CYB5A, CYB5R3, CYC1, CYP11B1, CYP17A1, CYP21A2, CYP51A1, CYYR1, DCN, DDB1, DDIT4, DEPTOR, DHCR24, DHCR7, DHRS3, DKK3, DLK1, DUSP1, EBP, ECRG4, EFHD2, EGR1, EHBP1L1, ELN, EMILIN1, EMP1, ENG, EPB41L1, ERG28, ERGIC1, ERV3-1, ETS2, F3, FADS1, FASN, FBLN1, FBLN5, FDFT1, FDPS, FDX1, FDXR, FGF12, FGFR1, FGG, FGL2, FIBIN, FKBP5, FLNA, FMOD, FN3K, FOS, FOSB, FSTL1, FXYD1, FZD1, GABARAPL1, GADD45B, GAS1, GJA1, GLUL, GOLM1, GPC3, GPD1L, GPX3, GRAMD1B, GRHPR, GRPEL1, GSN, GSTA4, HIC1, HLA-DRA, HOPX, HSPD1, HSPE1, ID1, ID3, IDI1, IER2, IFITM10, IFITM2, IFITM3, IGF1, IGFBP4, IGFBP6, IGFBP7, INF2, INHA, INMT, INSIG1, ISLR, ITGA2, JAZF1, JUN, JUNB, KCNK2, KCNK3, KCNQ1, KCTD3, KIF16B, KLF4, KLF5, KLF6, KLF9, KLHL4, LAMB1, LHFPL6, LIFR, LIMS2, LONP1, LRP1, LSP1, LSS, LTBP4, LUM, MAP1B, MAP3K15, MAP3K5, MARCKS, MATN2, MCF2L2, MCFD2, MCL1, MEGF6, MFAP4, MFAP5, MFGE8, MGARP, MGP, MICAL2, MMP2, MRC2, MSMO1, MVD, MXRA8, MYLK, MYO7A, NANOS1, NBL1, NCLN, NDRG2, NDUFS8, NHSL3, NR2F1, NR2F2, NR4A1, NR4A2, NR4A3, NR5A1, NREP, NTMT1, NTRK2, NUPR1, OAF, OGN, OLFML3, OMD, P3H2, P4HB, PACSIN2, PACSIN3, PALLD, PALMD, PAPSS2, PAQR5, PBX3, PCOLCE, PDE5A, PDGFRA, PDGFRB, PEBP1, PEG10, PEG3, PHLDB1, PIK3R1, PKDCC, PLEK2, PLEKHA4, PLEKHA5, PLPP1, PLXNB3, PODN, PON2, POSTN, PPIF, PPP1R15A, PPP1R9A, PRELP, PRKACA, PRKCD, PRLR, PRNP, PROS1, PRRX1, PRUNE2, PTGDS, PTGFRN, PTGIS, PTMS, RAB11A, RAB31, RANBP2, RAP1GAP, RARRES2, RASD1, REPS2, RHOB, RMDN2, RRAS, RSPO3, S100A10, S100A6, SBSPON, SC5D, SCARB1, SCD5, SCUBE1, SDC3, SELENOM, SELENOP, SEMA3B, SEMA6A, SERPINF1, SERPING1, SESN3, SFRP1, SFRP4, SGCE, SGSH, SH3YL1, SHC3, SHISA8, SIGLEC11, SKAP1, SLC16A9, SLC22A17, SLC2A1, SLC2A3, SLC35F5, SLC37A2, SLC44A1, SLC6A9, SLIT3, SMOC2, SNTB1, SOD3, SORBS1, SORBS2, SPON1, SPRY1, SQLE, SSR2, ST3GAL5, STAMBPL1, STAR, STING1, SYNE1, SYNPO2, TACC1, TAGLN, TCEA3, TCF21, THBS1, TIMP1, TIMP2, TIMP3, TKFC, TLE2, TM4SF1, TMEM97, TNNC1, TNNT2, TNS1, TNXB, TOB1, TPD52L1, TPM1, TSC22D1, TSPAN12, TXNIP, UACA, UCP2, UQCC5, UROD, USP53, VASH1, VCAM1, VCAN, VEPH1, VIM, VTN, VWF, WHRN, ZCCHC24, ZFP36, ZFP36L1, ZFP36L2, ZNF117, ZNF275, ZNF331

Column: mmc1.xlsx-ST_DEA_annotation-Unnamed_10
Genes (592): AACS, ABCC3, ABCG1, ABR, ACACA, ACADSB, ACAT1, ACAT2, ACLY, ACO1, ACO2, ACSL4, ACSS2, ACTA2, ADAMTS1, ADAMTSL1, ADGRF5, ADI1, ADIPOR2, ADIRF, AEBP1, AGRP, AGTR1, AHNAK, ALAD, ALDH2, ALDH3A2, ALDH3B1, ALDH9A1, ALDOC, ALPL, ANXA6, AOX1, APCDD1, APOC1, APOD, APOE, APP, AQP1, ARFGEF2, ARHGAP18, ARMCX2, ARRDC3, AS3MT, ASPH, ASTN1, ATF3, ATP10A, ATP6V0B, ATP6V1A, ATRNL1, AVPI1, B2M, BABAM2, BAMBI, BCAM, BCL6, BCO2, BEX3, BHLHE40, BIN1, BOC, BRI3, BST2, BTG2, BZW1, C12orf57, C19orf33, C3, CAB39L, CACNB2, CADM1, CALN1, CAMK1, CAMK2N1, CAT, CAVIN1, CBLN4, CCDC69, CCDC80, CCL14, CCN1, CCN3, CCN5, CCNL2, CD14, CD55, CD74, CD81, CDH11, CDH23, CDK6, CDKN1C, CEBPD, CERS2, CETN2, CFD, CFH, CHGB, CHP1, CHPT1, CIRBP, CITED4, CKB, CLDN1, CLK1, CLU, CNBP, COBLL1, COL12A1, COL15A1, COL16A1, COL1A2, COL6A1, COL6A2, CREBL2, CREG1, CREM, CSTB, CTNNAL1, CTSA, CTSD, CXCR4, CYB5A, CYB5R1, CYB5R3, CYBRD1, CYP11A1, CYP11B2, CYP17A1, CYP3A5, CYP51A1, CYSTM1, DAB2, DACH1, DCN, DDIT4, DDX17, DDX39B, DDX5, DECR1, DHCR24, DHCR7, DHRS3, DKK3, DMD, DNAI3, DNASE1L3, DUSP1, EBP, ECE1, ECH1, ECHDC3, EEF1A2, EEF1D, EEF1G, EEF2, EEIG1, EGR1, EGR3, EHBP1L1, ELOVL5, ELOVL6, EMP1, ENPP2, EPB41L1, EPB41L3, EPHX1, ERG28, ERMP1, ERN1, ETV1, ETV5, F13A1, F3, FADS1, FADS2, FAM162A, FASN, FBLN1, FBN1, FBP1, FBXW2, FDFT1, FDPS, FDX1, FDXR, FGF12, FGFR1, FGFRL1, FGG, FIBIN, FKBP10, FLNB, FOS, FOSB, FOXO4, FSTL1, FSTL3, FTH1, FTL, FUS, GABARAPL1, GADD45B, GALNT2, GAS1, GBP2, GCLM, GHITM, GJA1, GK5, GLO1, GLRX5, GLUL, GNS, GOLM1, GPAM, GPCPD1, GSN, GSTA3, GSTA4, GTPBP4, H3-3B, H4C5, HADHB, HAGH, HDHD3, HLA-DMA, HLA-DMB, HLA-DOA, HLA-DPA1, HLA-DPB1, HLA-DRA, HLA-DRB1, HLA-DRB5, HMGCR, HMOX1, HNRNPDL, HNRNPH1, HNRNPU, HOPX, HOXA5, HSD17B4, HSPA1A, HSPA1B, HSPD1, HSPE1, HTATIP2, HYAL1, ID1, IDI1, IER2, IER3, IFI44L, IGF1, IGFBP4, IGFBP6, IGFBP7, IL1R1, ILF3, ILRUN, INHA, INSIG1, IRS1, ISLR, ITGA1, ITGA2, ITGA3, ITGA9, ITPK1, ITPR3, JAM2, JCHAIN, JUN, JUNB, KCNA4, KCNJ5, KCNK2, KCNK3, KCNN2, KIAA0930, KLF5, KLHDC8A, KLHL2, KLHL5, KLHL7, KLK1, LAMB1, LAPTM4B, LBHD1, LDLR, LEF1, LENG8, LGR4, LIMCH1, LMNA, LMOD1, LONP1, LPIN1, LRP1, LRRC58, LSR, LSS, LTBP3, LTBP4, LUC7L3, LURAP1L, LUZP2, LY6E, LYVE1, MAOA, MAP3K5, MAPK4, MARCKSL1, MASP1, MCF2L2, MCL1, MCOLN1, MCOLN3, MDM4, ME1, MED12L, MEGF6, MEIS2, MERTK, MFAP4, MFAP5, MFGE8, MGARP, MGP, MGST1, MICAL2, MIF, MIMS2, MINAR1, MMAB, MOB4, MORC4, MRAP, MSMO1, MT1F, MT1G, MT2A, MT3, MTFR1, MTSS1, MVD, MVK, MXRA8, MYC, MYLK, NADK, NCAM1, NCOR2, NETO2, NFE2L1, NFIB, NGEF, NOP53, NOTCH2, NPC1, NQO1, NR1H4, NR2F1, NR2F2, NR4A1, NR4A2, NR4A3, NRCAM, NRK, NRP2, NSDHL, NT5DC2, NTRK2, NUPR1, NXPH1, OAF, OAT, OAZ1, OBSL1, OGN, OGT, OMD, P3H2, PAH, PANK3, PAPSS2, PARM1, PBX3, PBXIP1, PCGF2, PCOLCE, PCP4, PCYT2, PDE2A, PDE5A, PDK1, PEG10, PEG3, PFKFB3, PGM5, PGRMC1, PGRMC2, PHACTR2, PHLDA1, PHLDB1, PHYH, PIR, PLBD2, PLCG2, PLCL2, PLEKHA4, PLEKHA5, PLEKHO1, PLIN2, PLP2, PNISR, PODN, POR, PORCN, PPP1R15A, PPP6R2, PRDM5, PRDX3, PRDX4, PRDX5, PRDX6, PRELP, PRKAB2, PRPS2, PRUNE2, PRXL2A, PSAP, PSD3, PSME2, PTGDS, PTGER3, PTGFRN, PTMS, PTS, QPCT, QPRT, RAB22A, RAB38, RAB4B, RAB5IF, RACK1, RANBP10, RANBP2, RAP1GAP, RAPGEF4, RARRES2, RBBP7, RBM6, RDH11, RETSAT, RGN, RGS5, RHBDD2, RHOB, RIDA, RIMS2, RNF187, RORA, RSPO3, RSRP1, RTN4, S100A10, S100A9, SBSPON, SC5D, SCAP, SCARB1, SCCPDH, SCD, SCD5, SCPEP1, SDHA, SEMA6A, SERINC5, SERP1, SERPINA5, SERPINF1, SESN3, SFRP1, SFRP4, SGCE, SH3BP5, SH3YL1, SHC3, SHF, SHH, SHISA8, SHOC1, SKIL, SLC12A2, SLC1A4, SLC26A2, SLC2A1, SLC31A1, SLC31A2, SLC40A1, SLC50A1, SLIT2, SLITRK4, SNAP47, SNCG, SNRNP70, SOAT1, SOD1, SOD3, SORBS1, SORBS2, SORBS3, SPINT2, SPOCK1, SPTSSA, SQLE, SREBF2, SRSF3, SRSF7, ST3GAL5, ST6GALNAC5, STAMBPL1, STAR, STARD10, STARD4, SULT2A1, SYAP1, SYNE1, SYNPO2, TAFA4, TAGLN, TBX3, TCEA3, TCEAL9, TGFBR3, TIMP1, TIMP2, TIMP3, TJP1, TKFC, TM7SF2, TMBIM6, TMEM200A, TMEM64, TMEM97, TMOD1, TNNC1, TNS1, TNXB, TOB1, TOB2, TPD52L1, TPM2, TRA2A, TRIB2, TRIM8, TSC22D1, TSPAN12, TSPAN13, TSPAN7, TSPYL2, TTLL3, TUBA4A, TXN2, TXNRD1, UACA, UBXN6, UCP2, UGCG, USP32, USP53, VAT1, VAT1L, VCAN, VIM, VLDLR, VMP1, VPS13A, VSNL1, VWF, WBP2, WHRN, WNT4, WSB1, YARS1, ZFP36, ZFP36L1, ZFP36L2, ZNF117, ZNF331

Column: mmc1.xlsx-ST_DEA_annotation-Unnamed_15
Genes (1477): A4GALT, AADAC, AAMDC, ABCA1, ABCA5, ABCA6, ABCA8, ABCA9, ABCB1, ABCC3, ABCF3, ABCG1, ABHD2, ABI3BP, ABLIM1, ABTB1, ACACA, ACADL, ACADM, ACADS, ACADVL, ACAT1, ACAT2, ACO1, ACO2, ACOT8, ACP1, ACSF2, ACSL4, ACTN1, ACTR1B, ACTR3, ACYP2, ADAM33, ADAMTS1, ADCY3, ADD1, ADD3, ADGRA2, ADGRD1, ADGRF5, ADGRL2, ADGRV1, ADIPOR2, ADIRF, ADM, AEBP1, AFAP1L1, AFAP1L2, AFDN, AFF3, AFF4, AGPAT5, AGRP, AGTR1, AHNAK, AHSA1, AIFM1, AKAP12, AKR1C2, AKT1, ALAD, ALAS1, ALCAM, ALDH2, ALDH3A2, ALDH3B1, ALDH9A1, ALKAL2, ALPL, AMDHD1, AMOTL1, AMOTL2, ANGPTL1, ANKDD1A, ANKH, ANKRA2, ANKRD37, ANO8, ANXA1, ANXA11, ANXA2, ANXA3, AOX1, AP2M1, AP2S1, APOC1, APOD, APOE, AQP1, AQP11, ARFGAP3, ARFGEF2, ARHGAP18, ARHGAP23, ARHGEF17, ARHGEF2, ARHGEF25, ARHGEF28, ARHGEF3, ARHGEF40, ARL4D, ARL6IP4, ARMCX2, ARPC1B, ARPC5, ARPC5L, AS3MT, ASAP2, ASB4, ASPH, ASS1, ATF3, ATG5, ATOX1, ATP5F1A, ATP5F1B, ATP5F1D, ATP5MC2, ATP5ME, ATP5MF, ATP5MG, ATP5PF, ATP6V0B, ATP6V1A, ATP6V1D, ATP8B2, ATPAF1, ATRN, ATRNL1, AUH, AURKAIP1, AVPI1, AVPR1A, B2M, B4GALT6, BAALC, BABAM2, BACE2, BAIAP2L1, BANF1, BBS2, BCAM, BCAP31, BCAT2, BCL2, BEX3, BGN, BHLHE40, BICC1, BIN1, BMAL1, BMERB1, BMP3, BNC2, BOC, BORCS7, BRI3, BSG, BTBD3, BTG2, BTN3A2, C11orf96, C12orf57, C16orf89, C18orf32, C19orf33, C1R, C1S, C1orf122, C1orf198, C1orf21, C2CD2, C2orf69, C5AR1, C7, C8orf33, CADM4, CALCOCO1, CALD1, CAMK1, CAMK2N2, CAT, CAV1, CAV2, CAVIN1, CAVIN2, CAVIN3, CBLB, CBLN4, CCDC3, CCDC47, CCDC69, CCDC80, CCL14, CCL21, CCL3L1, CCL4, CCL4L2, CCN1, CCN2, CCN5, CCND3, CCNDBP1, CCNI, CCT3, CCT7, CCT8, CD14, CD248, CD276, CD302, CD320, CD34, CD46, CD55, CD81, CD99, CDC42EP2, CDC42EP5, CDH11, CDH13, CDH2, CDH23, CDH5, CDKN1A, CDON, CEBPD, CENPW, CERCAM, CERS2, CES2, CFB, CFD, CFH, CFL2, CHCHD1, CHCHD2, CHMP2A, CHP1, CHPT1, CHRDL1, CHRNB1, CIAO2A, CIB1, CILK1, CIMIP2B, CISD3, CITED4, CKAP5, CKB, CKMT2, CLCN3, CLDN11, CLEC3B, CLIC4, CLIC5, CLIP4, CLMP, CLPTM1, CLU, CLUH, CMAS, CMKLR1, CNN2, CNPPD1, COA4, COBLL1, COL12A1, COL14A1, COL16A1, COL1A1, COL1A2, COL27A1, COL3A1, COL4A5, COL5A1, COL6A1, COL6A2, COL6A3, COL8A1, COLEC11, COMMD4, COMMD6, COMT, COPE, COQ8A, COQ9, CORO1A, COX14, COX16, COX17, COX19, COX5A, COX5B, COX6A1, COX6C, COX7A2, COX7A2L, COX7C, COX8A, CPE, CPEB4, CPXM2, CRAT, CREB3L1, CREBL2, CREG1, CRIM1, CRIP2, CRISPLD2, CRYAB, CSDC2, CSF1R, CSRNP1, CTBP1, CTNNAL1, CTSA, CTSD, CTSH, CTSK, CUTA, CYB561A3, CYB5A, CYB5B, CYB5R3, CYBRD1, CYC1, CYCS, CYGB, CYP11A1, CYP11B1, CYP17A1, CYP1B1, CYP21A2, CYP51A1, CYYR1, DACT1, DCAF11, DCAF12, DCHS1, DCN, DCTN6, DDAH1, DDAH2, DDB1, DDIT4, DDR1, DDR2, DDRGK1, DDT, DECR1, DENND2D, DEPTOR, DEXI, DGAT1, DHCR24, DHCR7, DHRS3, DKK2, DKK3, DLD, DLG5, DLGAP1, DLK1, DMAP1, DMPK, DNAJA3, DNAJB1, DNAJC12, DNAJC19, DNAJC6, DNASE1L3, DNER, DOCK5, DOCK9, DPM1, DPT, DPY30, DPYSL2, DUSP1, DUSP16, DYNLL2, DZIP1, EBP, EBPL, ECE1, ECH1, ECHS1, ECI2, ECM2, ECRG4, EDNRA, EEF1A2, EEF1B2, EEIG1, EFHD2, EFNA5, EFNB1, EGFLAM, EGR1, EGR2, EGR3, EHBP1, EHBP1L1, EIF3M, EIF4EBP3, EIF4G1, ELL2, ELN, ELOVL5, ELOVL6, EMILIN1, EMP1, ENAH, ENG, ENPP2, EPB41L1, EPB41L3, EPHB3, EPHB4, EPHX1, EPHX2, ERBB2, ERG28, ERGIC1, ERMP1, ERN1, ERRFI1, ERV3-1, ESR1, ETFA, ETFB, ETFDH, ETS2, EXOSC7, EZR, F3, FABP4, FADS1, FADS2, FADS3, FAH, FAHD1, FAM107A, FAM107B, FAM114A1, FAM124A, FAM162A, FAM174A, FAM174C, FAM43A, FAM89B, FARP1, FBLN1, FBLN2, FBN1, FBN2, FBP1, FBXO25, FBXO9, FCGBP, FCGR2A, FCGRT, FDFT1, FDPS, FDX1, FDXR, FERMT2, FGD5, FGF12, FGF7, FGFR1, FGFR2, FGFRL1, FGG, FGL2, FH, FHL2, FHOD3, FIBIN, FIS1, FKBP10, FKBP1A, FKBP5, FKBP9, FLNA, FLOT1, FLRT2, FMNL3, FMOD, FN1, FN3K, FNBP1, FNDC10, FNDC4, FOS, FOSB, FOXC1, FOXD1, FOXO3, FOXO4, FOXP4, FRZB, FSTL3, FTH1, FUS, FXYD1, FXYD5, FZD1, FZD2, GAB1, GABARAPL1, GADD45B, GADD45G, GADD45GIP1, GALM, GALNT2, GAS1, GAS6, GASK1B, GATD1, GBE1, GBP2, GCLM, GGA2, GHITM, GJA1, GJC2, GLIS2, GLP2R, GLRX, GLRX5, GLT8D2, GLUL, GMPR2, GNAS, GNPTG, GNS, GOLM1, GORASP2, GOT2, GPAM, GPC3, GPD1L, GPI, GPNMB, GPRC5A, GPX3, GPX4, GRAMD1B, GREB1, GRHPR, GRPEL1, GRSF1, GSN, GSTA3, GSTA4, GSTK1, GSTZ1, GTF2H5, GTF3C6, GTPBP4, H1-10, H3-3B, H4C2, H4C4, H4C5, H4C8, HACD3, HACL2, HADHA, HADHB, HAGH, HDDC2, HDHD2, HDHD3, HEYL, HGF, HIBADH, HIC1, HIF3A, HINT1, HIPK2, HLA-DMA, HLA-DRB1, HLA-DRB5, HLA-F, HMGCR, HMOX2, HNRNPDL, HOXC6, HPCAL1, HS1BP3, HS2ST1, HSBP1, HSD11B1, HSD17B10, HSD17B11, HSD17B14, HSD17B4, HSDL2, HSP90AA1, HSP90AB1, HSP90B1, HSPA1A, HSPA9, HSPB2, HSPD1, HSPE1, HTATIP2, HTRA1, IAH1, ID1, ID3, IDH3A, IDI1, IER2, IER3, IER5L, IFI27, IFI27L1, IFI44L, IFITM1, IFITM10, IFITM2, IFITM3, IGF1, IGFBP2, IGFBP3, IGFBP4, IGFBP5, IGFBP6, IGFBP7, IGSF11, IL16, IL1R1, IL4R, INAFM1, INF2, ING2, INHA, INMT, INSIG1, IREB2, ISCA1, ISCU, ISLR, ITFG1, ITGA10, ITGA5, ITGB8, ITGBL1, ITM2A, ITPR1, ITPR3, ITPRIP, IVD, JAZF1, JCAD, JCHAIN, JDP2, JPT1, JUN, JUNB, KANK2, KAZALD1, KCNK2, KCNK3, KCNN2, KCNQ1, KCTD12, KCTD3, KDM6B, KDR, KIAA0319L, KIAA1210, KIAA1217, KIAA1755, KIAA1958, KIF16B, KIF1C, KLC1, KLF10, KLF4, KLF5, KLF6, KLF9, KLHDC8B, KLHL2, KLHL4, KRT16, KRT8, LAMA2, LAMA4, LAMB1, LAMC1, LAPTM5, LBH, LDB1, LDLR, LENG8, LEPR, LEPROTL1, LGALSL, LGR4, LHFPL6, LIFR, LIMS1, LIMS2, LITAF, LMBR1, LMNA, LMO7, LONP1, LONRF2, LOXL1, LPAR1, LRCH4, LRIG1, LRMDA, LRP1, LRRC58, LRRC59, LRRC8B, LRRC8D, LSM1, LSM4, LSP1, LSS, LTAP1, LTBP1, LTBP2, LTBP3, LTBP4, LTC4S, LUC7L3, LUM, LXN, LY6E, MAF, MAFB, MAMDC2, MAN1C1, MANF, MAP3K15, MAP3K5, MAP3K6, MAP3K8, MAPK13, MAPK4, MAPKAPK3, MARCKS, MARVELD1, MAST4, MATN2, MBNL1, MBOAT7, MC2R, MCCC2, MCF2L2, MCFD2, MCL1, MCOLN1, MDH1, MDH2, ME1, MED12, MED25, MEF2A, MEGF6, MEIS2, METRNL, METTL17, METTL9, MFAP4, MFAP5, MFGE8, MGARP, MGLL, MGP, MGST1, MGST2, MICAL1, MICAL2, MICOS10, MICU1, MIF, MIMS2, MLEC, MMAB, MMP2, MN1, MOB3B, MOB4, MOCOS, MOSPD1, MOXD1, MRAP, MRC2, MS4A7, MSI2, MSMO1, MSN, MSRB2, MT1E, MT1F, MT2A, MTA3, MTFR1, MTFR1L, MTMR6, MTUS1, MTX2, MUC1, MVD, MVK, MX1, MXRA7, MXRA8, MYADM, MYC, MYH10, MYL9, MYLK, MYO10, MYO15B, MYO1C, MYO7A, NAA38, NAB2, NADK, NAMPT, NANOS1, NAPA, NAV2, NBL1, NBPF1, NCEH1, NCLN, NCOA7, NCOR2, NCS1, NDRG2, NDRG4, NDUFA11, NDUFA2, NDUFA7, NDUFAF3, NDUFB11, NDUFB2, NDUFB5, NDUFB7, NDUFC1, NDUFC2, NDUFS1, NDUFS2, NDUFS3, NDUFS4, NDUFS6, NDUFS8, NDUFV1, NEDD9, NEK7, NET1, NFE2L1, NFE2L2, NFIB, NFIX, NFKBID, NFKBIZ, NGEF, NHERF1, NHSL3, NIPSNAP2, NISCH, NIT1, NKAIN1, NLK, NMNAT2, NNMT, NOTCH2, NPC1, NPDC1, NQO1, NQO2, NR1H4, NR2F1, NR2F2, NR4A1, NR4A2, NR4A3, NR5A1, NRCAM, NREP, NRP2, NRXN2, NSDHL, NSFL1C, NSMF, NT5DC1, NT5E, NTMT1, NTRK2, NUDT19, NUMBL, NUPR1, NYNRIN, OAT, OAZ1, OBSL1, OGDH, OGFRL1, OGN, OLFM2, OLFML1, OLFML2A, OLFML2B, OLFML3, OMD, OPTN, OSBP, OTULINL, P3H2, P3H3, P4HB, PACSIN2, PACSIN3, PALLD, PALM, PALMD, PAM16, PAMR1, PANK3, PAPLN, PAPSS2, PAQR5, PARK7, PARM1, PARVA, PAWR, PBX3, PCBD1, PCGF2, PCGF5, PCNT, PCNX1, PCOLCE, PCOLCE2, PCSK5, PDCD4, PDE2A, PDE5A, PDGFA, PDGFRA, PDGFRB, PDHB, PDIA6, PDK1, PDLIM2, PDLIM3, PDLIM4, PDLIM5, PDLIM7, PDP1, PDPN, PEAR1, PEBP1, PEG10, PEG3, PET100, PFDN6, PFKFB3, PGAM1, PGM1, PGM5, PGP, PGRMC2, PHF10, PHF19, PHLDA3, PHLDB1, PHLDB2, PHLPP1, PHPT1, PHYH, PI16, PID1, PIGP, PIK3R1, PIN1, PINK1, PITPNC1, PITRM1, PKD1, PKDCC, PLA2R1, PLAC9, PLAUR, PLBD1, PLBD2, PLCD3, PLCE1, PLEC, PLEK2, PLEKHA4, PLEKHA5, PLEKHA6, PLEKHB2, PLEKHG3, PLIN2, PLK3, PLN, PLOD2, PLP2, PLPP1, PLS3, PLSCR1, PLVAP, PLXNB1, PLXNB3, PMM1, PNMA2, PNPLA8, PODN, POLDIP2, POLR1D, POLR2K, POLR2L, PON2, POR, PORCN, POSTN, PPDPF, PPIF, PPIL1, PPP1CA, PPP1CB, PPP1R12B, PPP1R14A, PPP1R15A, PPP1R9A, PPP2CB, PPP2R2D, PPP6R1, PRDX3, PRDX4, PRDX5, PRELID3B, PRELP, PRICKLE1, PRKAB2, PRKACA, PRKAR2B, PRKCA, PRLR, PRNP, PROS1, PRPS2, PRRX1, PRXL2B, PSD3, PSD4, PSENEN, PSMB7, PSMB8, PSMD6, PSMD7, PTGDS, PTGIS, PTGR1, PTH1R, PTMA, PTMS, PTN, PTOV1, PTPN5, PTPRB, PTPRD, PTPRU, PTRHD1, PTS, PWWP2B, PYCR2, PYURF, QDPR, QPCT, QPRT, RAB11A, RAB18, RAB22A, RAB27A, RAB31, RAB3IP, RAB4B, RAB5IF, RAB9A, RABGGTB, RABL3, RAI14, RANBP10, RANGAP1, RAP1GAP, RAPGEF1, RAPGEF4, RAPGEF5, RARB, RARRES1, RARRES2, RASAL1, RASD1, RASGEF1B, RASSF2, RBBP7, RBM47, RBP1, RCN3, RDH10, RDH11, REEP5, REEP6, REPS2, RETSAT, REXO1, RFTN1, RGCC, RGMA, RGN, RGS1, RGS11, RGS5, RHBDD2, RHBDF1, RHOBTB2, RHOBTB3, RIDA, RIMS2, RMDN2, RNASE4, RNASEK, RNF128, RNF14, RNF141, RNF150, RNF167, RNF187, RNF5, RORA, RPRD1A, RRAGD, RRAS, RSAD1, RSPO3, RTN4, RUNDC3B, RUNX1, S100A11, S100A4, S100A6, S100A9, SAA1, SAMM50, SAR1B, SAT2, SBSPON, SC5D, SCAP, SCARA3, SCARB1, SCCPDH, SCD, SCD5, SCN1B, SCN7A, SCPEP1, SCUBE1, SDC1, SDC2, SDC3, SDHA, SDHB, SEC11A, SEC11C, SEC23B, SELENOH, SELENOM, SELENOP, SEM1, SEMA3B, SEMA3C, SEMA6A, SEPHS2, SEPTIN10, SEPTIN4, SEPTIN6, SERF2, SERINC5, SERPINA5, SERPINB6, SERPINE2, SERPINF1, SERPING1, SERTM1, SESN3, SETBP1, SF3B5, SFRP1, SFRP2, SFRP4, SFXN4, SGSH, SH3BP5, SH3PXD2A, SH3YL1, SHC3, SHISA3, SHISA4, SHISA6, SHISA8, SIAH2, SIGLEC11, SKAP1, SKI, SKIL, SLC16A2, SLC16A9, SLC1A4, SLC1A5, SLC22A17, SLC22A3, SLC23A2, SLC25A3, SLC25A37, SLC26A2, SLC29A1, SLC2A1, SLC2A3, SLC2A8, SLC30A1, SLC31A1, SLC33A1, SLC35F5, SLC37A2, SLC39A14, SLC3A2, SLC40A1, SLC43A2, SLC44A1, SLC46A1, SLC47A1, SLC50A1, SLC66A2, SLC6A9, SLC8B1, SLFN11, SLIT2, SLIT3, SLITRK4, SLMAP, SLPI, SMAD3, SMARCA1, SMCO4, SMIM10L1, SMIM26, SMOC1, SMOC2, SMOX, SNAP47, SNCG, SNN, SNRNP25, SNTB1, SNX3, SNX33, SOAT1, SOCS3, SOD1, SOD3, SORBS1, SORBS2, SORBS3, SOX4, SPARCL1, SPATA13, SPECC1, SPEG, SPINT2, SPOCK1, SPON1, SPON2, SPR, SPRY1, SPSB3, SPTAN1, SPTSSA, SQLE, SREBF2, SRGN, SRPX, SRSF3, SRSF5, SSR2, ST3GAL4, ST3GAL5, STAMBPL1, STAR, STARD10, STARD7, STING1, STRADB, STX7, SUCLG1, SULF1, SULF2, SULT2A1, SUMO1, SUPT4H1, SVEP1, SYAP1, SYBU, SYNE1, SYNM, SYNPO2, TACC1, TAGLN, TAX1BP1, TBC1D14, TBC1D4, TBX18, TBX3, TBXA2R, TCEA3, TCEAL9, TCF21, TCIRG1, TCN2, TENM2, TENT5A, TESC, TEX2, TEX264, TFPI2, TGFB1I1, TGFBR2, TGFBR3, THBD, THOC7, THSD4, TIMM13, TIMM17A, TIMM8B, TIMP1, TIMP2, TIMP3, TJP1, TKFC, TKT, TLE2, TLN2, TM7SF2, TMBIM6, TMEM106B, TMEM109, TMEM120A, TMEM134, TMEM147, TMEM167A, TMEM204, TMEM205, TMEM245, TMEM38B, TMEM41A, TMEM50A, TMEM52, TMEM97, TNFSF10, TNFSF13, TNNC1, TNNT2, TNNT3, TNS1, TNXB, TOB1, TOMM7, TPD52L1, TPM1, TPP1, TRAPPC1, TRAPPC2L, TRAPPC5, TRIB2, TRIM22, TRIM26, TRIM8, TRMT112, TSC22D1, TSKU, TSPAN12, TSPAN13, TSPO, TSPYL2, TTC39C, TUBA4A, TUBB6, TUSC3, TWIST2, TWSG1, TXN2, TXNIP, TXNL4A, TXNRD1, TXNRD2, TYROBP, UACA, UBA5, UBAP1, UBB, UBC, UBE2E2, UBL5, UBXN6, UHMK1, UNC13A, UQCC3, UQCC5, UQCR11, UQCRB, UQCRC1, UQCRQ, UROD, USP13, USP53, UXT, VASH1, VAT1, VCAM1, VCL, VDAC1, VEGFA, VEPH1, VIM, VMP1, VOPP1, VSIR, VTN, VWA5B2, WBP2, WHRN, WNT2B, WSB1, WSCD2, WTIP, YARS1, YWHAG, ZBED11, ZCCHC24, ZDHHC19, ZDHHC2, ZDHHC3, ZEB1, ZEB2, ZFP36, ZFP36L1, ZFP36L2, ZFPM2, ZMYND8, ZNF189, ZNF219, ZNF275, ZNF415, ZNF423, ZNF483, ZNF532, ZNF783, ZRANB1, ZYX

Column: mmc1.xlsx-ST_DEA_annotation-Unnamed_20
Genes (691): AAMDC, ABAT, ABCA1, ABCA8, ABCB1, ABCC8, ABLIM1, ACADM, ACADVL, ACAP3, ACAT1, ACHE, ACOT2, ACOT7, ACP1, ACSF2, ACTA2, ADAM23, ADCYAP1R1, ADIPOR2, ADIRF, AEBP1, AK1, AKAIN1, AKAP6, AKNA, ALAD, ALCAM, ALDH2, ALDH3A2, ALDH9A1, ALKAL2, AMOTL1, AMPD2, ANGPTL1, ANKRD36C, AOX1, APLP1, APOC1, APOE, ARC, ARFGEF2, ARHGAP18, ARHGAP36, ARHGDIB, ARHGEF17, ARHGEF4, ARHGEF40, ARHGEF9, ARL6IP4, ARRDC3, ARVCF, AS3MT, ASPH, ASTN2, ATP1A1, ATP1A3, ATP1B1, ATP5F1B, ATP5ME, ATP5PF, ATP6V1D, ATPAF1, ATRNL1, AUH, AVPR1A, B4GALT5, B4GAT1, BABAM2, BAIAP3, BBS2, BCAN, BCAT2, BCL2, BCO2, BEX2, BEX3, BGN, BMAL1, BMERB1, BORCS7, BRINP1, BSCL2, BSG, BST2, BTG2, BZW1, C11orf96, C14orf132, C1QB, C1orf198, C1orf21, C2CD2, C3, C8orf33, CACNA1A, CACNA2D3, CADM2, CADPS, CALY, CAMK1, CARTPT, CAT, CAVIN1, CAVIN2, CCDC69, CCDC92, CCL5, CCN1, CCN2, CCSER1, CD44, CD46, CD55, CD79A, CD81, CD93, CDH19, CDK5R2, CDS2, CELF3, CELF4, CERCAM, CERS2, CHCHD2, CHD5, CHGA, CHGB, CHPT1, CHRNA3, CHRNA7, CIMIP2B, CKAP5, CLEC14A, CLIP3, CLSTN2, CNN1, CNN2, CNTFR, CNTN1, COBLL1, COL1A1, COL1A2, COL3A1, COMMD6, COMT, COQ8A, COX7A1, COX7A2L, CPAMD8, CPE, CPEB4, CPLX2, CREBL2, CREG1, CREM, CRIM1, CRIP1, CRIP2, CRMP1, CRYAB, CSF1R, CSTB, CTSA, CTSD, CTSF, CXCL12, CYB561, CYB561A3, CYB5B, CYBA, CYP11A1, CYP11B1, CYP17A1, DBH, DBN1, DDB1, DDC, DDR2, DEPP1, DERL3, DES, DEXI, DGAT1, DGKB, DHCR24, DKK3, DLD, DLG5, DLK1, DMTN, DNAJB1, DNER, DNM1, DPT, DPY30, DRD2, DUSP1, DUSP16, DYNC1I1, ECE1, ECE2, ECH1, ECHDC2, EEF1A2, EEF1B2, EFS, EGR1, EIF3M, EIF4G1, ELAVL4, ELOVL5, EMC7, EML5, ENG, ENO2, EPAS1, EPHX1, ERGIC1, ERN1, ERV3-1, F13A1, FADS2, FAH, FAIM2, FAM163A, FAM163B, FBLN2, FBXL16, FDX1, FDXR, FEZ1, FGF12, FGFRL1, FKBP1A, FKBP8, FLNA, FLNB, FLVCR2, FN1, FNDC4, FOS, FOSL2, FOXO4, FSTL3, FSTL5, FXYD6, GALNT13, GAS7, GASK1B, GATA2, GATA3, GATA6, GBE1, GCH1, GDI1, GGT5, GHITM, GJA1, GJD2, GNAO1, GNG2, GNS, GOLM1, GP1BB, GPAM, GRAMD1B, GRHPR, GRIK5, GRPEL1, GRSF1, GSTA4, GSTO1, GUCY1A1, H1-0, H1-10, H1-4, H4C1, H4C4, H4C5, HABP4, HADH, HADHA, HADHB, HAGHL, HAND1, HAND2, HBA2, HCFC1R1, HDLBP, HIBADH, HK1, HLA-C, HLA-DRB1, HLA-DRB5, HMGA1, HPCAL4, HSD17B11, HSD17B4, HSP90AA1, HSPA9, HSPD1, HSPE1, HTATSF1, ICA1, ID1, ID3, IDS, IER2, IGFBP4, IGFBP7, IGSF1, IL32, INA, INPP5F, IRAG1, ITGAV, ITM2C, JAZF1, JCHAIN, JPH4, JUN, KCNH2, KCNK3, KCNMA1, KCNMB2, KCNQ1, KCNQ2, KCTD12, KIF1A, KIF5A, KIFAP3, L1CAM, LAPTM5, LBH, LGR4, LHFPL6, LIMS1, LIMS2, LMTK3, LONP1, LRRC32, LRRC4B, LRRC58, LSP1, LUC7L3, LXN, MAP1A, MAP1B, MAP2, MAP3K15, MAP3K5, MAPK4, MAPT, MARCKS, MBOAT2, MCAM, MCFD2, MDH2, METTL9, MGARP, MGST1, MIMS2, MLLT11, MOB4, MRAP, MSI2, MT1E, MT2A, MTA1, MTFR1, MTFR1L, MTURN, MYLK, MYO7A, MZB1, NACAD, NCAM1, NCS1, NDRG2, NDUFA11, NDUFB5, NDUFS8, NEBL, NEFL, NEFM, NELL2, NES, NEURL1B, NGFR, NHERF2, NHSL3, NIPSNAP2, NNAT, NOTCH3, NPDC1, NPY, NPY1R, NQO2, NR5A1, NRG1, NRP1, NRXN1, NRXN3, NSG1, NSG2, NT5DC2, NTRK1, NTRK3, NUPR1, NYNRIN, OAT, OGDHL, OLFM1, OPTN, P3H2, PAPSS2, PARM1, PCBP3, PCBP4, PCDH1, PCDH10, PCDH9, PCLO, PCNX2, PCP4, PCSK1, PCSK1N, PCSK2, PDGFA, PDGFB, PDGFD, PDGFRB, PDIA6, PDLIM2, PDLIM4, PDLIM7, PDXP, PDZD4, PEA15, PEBP1, PECAM1, PEG10, PEG3, PENK, PER1, PER3, PGAM1, PHACTR2, PHF10, PHOX2A, PHOX2B, PHYH, PIM2, PKD1, PKIA, PLAGL1, PLAT, PLBD2, PLCB4, PLCE1, PLCXD3, PLEKHG5, PLP2, PLPP1, PMEPA1, PNMA2, PNMT, POLDIP2, PON2, POR, PPDPF, PPFIA2, PPIF, PPP1R12C, PPP1R1B, PPP2R2B, PRDX3, PRDX5, PRDX6, PRKACB, PRKAR1B, PRKAR2B, PRLR, PRPH, PRSS23, PRUNE2, PSD, PSD3, PSIP1, PSMB7, PTGDS, PTGFRN, PTMS, PTP4A3, PTPRB, PTPRC, PTPRN, PTPRN2, PTS, RAB11A, RAB31, RAB3B, RAB3C, RAB9A, RABGAP1L, RABGGTB, RAMP1, RAMP3, RAP1GAP, RAP1GAP2, RAPGEF4, RARRES2, RASD1, RBBP7, RBP1, RCAN2, REEP2, RELL1, RELN, REPS2, RET, RGN, RGS11, RGS16, RGS4, RGS5, RHOBTB3, RIMBP2, RIMS3, RMDN2, RNF141, RNF187, ROBO4, RORA, RTN1, RUNDC3A, S100B, SAMD11, SAT2, SCAMP5, SCAP, SCARB1, SCD5, SCG2, SCG3, SCG5, SCN3B, SCPEP1, SDC3, SDC4, SDHA, SEC63, SEL1L3, SELENOM, SEMA3B, SEMA6A, SEPTIN5, SEPTIN8, SERPINA5, SEZ6L, SEZ6L2, SH3BP5, SHC3, SIAH2, SLC16A9, SLC18A1, SLC22A17, SLC23A2, SLC24A2, SLC25A37, SLC26A2, SLC31A1, SLC35F5, SLC37A2, SLC40A1, SLC6A17, SLC6A2, SLC6A9, SLC8B1, SLCO2A1, SLIT2, SLIT3, SLITRK4, SMAD6, SNAP25, SNAP91, SNCA, SNTB1, SOAT1, SOD1, SORBS2, SORBS3, SPEG, SPOCK3, SPP1, SPTB, SPTBN4, SPTSSA, SSBP3, SSR2, SST, ST3GAL4, ST3GAL5, STAR, STARD10, STMN2, STRADB, SULT2A1, SULT4A1, SVIL, SYAP1, SYNGR3, SYNPO2, SYP, SYT11, SYT4, SYT5, TAFA3, TAGLN, TAGLN2, TAGLN3, TAMALIN, TBC1D4, TBC1D9, TBX2, TBX20, TBX3, TCEA3, TCEAL2, TCEAL9, TCIM, TENT5C, TFAP2B, TFRC, TGM2, TH, THNSL2, TIAM1, TINAGL1, TKFC, TLE2, TLX2, TM4SF1, TM7SF2, TMBIM6, TMEM106B, TMEM130, TMEM147, TMEM179, TMEM59L, TMOD1, TMX4, TP53I11, TPD52, TPD52L1, TPM1, TPPP, TPPP3, TSHZ2, TTC39C, TUB, TUBB2A, TUSC3, TXN2, TXNDC5, TYROBP, UBAP1, UBE2B, UCHL1, UNC5B, UNC80, UQCC5, USP11, VAMP2, VAT1L, VMP1, VSTM2A, VTN, VWA5B2, VWF, YWHAH, ZCCHC24, ZDHHC3, ZFAND5, ZFP36, ZNF189, ZNF275, ZNF331, ZNF483, ZRANB1

Column: mmc1.xlsx-ST_DEA_annotation-Unnamed_25
Genes (299): A2M, AADAC, ABCB1, ABHD2, ACTA2, ACTB, ACTG2, ACTN1, ADAMTS2, ADAMTSL2, ADGRF5, ADRA1B, AEBP1, AGRP, ALDH1A1, ANXA1, APBB2, ATF3, ATRNL1, BAMBI, C11orf96, C19orf33, C1QB, C1R, C1S, C1orf198, C2CD2, C7, CACNB2, CALCOCO2, CALD1, CALN1, CAVIN1, CAVIN2, CCL14, CCL2, CCN1, CCN2, CCN3, CD163, CD55, CEBPD, CHCHD2, CHGB, CHST15, CIMIP2B, CNN1, CNN2, CNR1, COL15A1, COL1A2, COL3A1, COL4A1, COL6A3, COLEC11, CPE, CREM, CRIM1, CRISPLD2, CRYAB, CXCL12, CXCL2, CXCR4, CYB5B, CYP11B2, CYP17A1, CYP21A2, CYP3A5, DCN, DEPP1, DES, DGKG, DHCR24, DNASE1L3, DUSP1, EBP, EDNRB, EFEMP1, EFHD1, EGR1, EMILIN1, EPAS1, ERG28, ERN1, ERV3-1, ETV1, ETV5, FADS1, FAM114A1, FARP1, FASN, FBLIM1, FBLN5, FDFT1, FDPS, FDX1, FDXR, FGF12, FGG, FHL5, FILIP1L, FKBP5, FLNA, FMO2, FOS, FOSB, FSTL1, FXYD6, G0S2, GADD45B, GBP1, GBP4, GEM, GGT5, GJA1, GOLM1, GPCPD1, GPX3, GRAMD1B, HIF3A, HLA-DPB1, HLA-E, HMGCR, HSPB1, HSPD1, HSPE1, ICAM1, IER2, IFI30, IFI44, IFITM2, IFITM3, IGFBP5, IGFBP7, IL1R1, IL33, INMT, IRF1, JCHAIN, JDP2, JUN, KCNA4, KCNJ5, KCNK3, KCNN2, KLF6, KLF9, LAMA2, LBH, LDAF1, LGALSL, LHFPL6, LIMS2, LMCD1, LRRC32, LRRC8D, LSP1, LSR, LUM, LUZP2, LYVE1, MAOA, MAP1B, MAPK10, MATN2, MFAP4, MFAP5, MGARP, MGP, MMP2, MT3, MX1, MYH9, MYLK, MYO10, NBL1, NEDD9, NETO2, NFASC, NID1, NLK, NPY1R, NR2F2, NR5A1, NRK, NRP1, NUPR1, OLFML3, P3H2, PALLD, PALM2AKAP2, PARM1, PDGFRA, PDGFRB, PEBP1, PECAM1, PEG10, PEG3, PGRMC1, PLAT, PLCXD3, PLEKHO1, PLIN2, PLPP1, PLPP3, PLSCR1, PON2, POR, PPP1R14A, PRKAR2B, PRLR, PRPS2, PRSS23, PTEN, PTH1R, PTPRB, QPCT, QSOX1, RAB38, RAPGEF4, RBMS3, REPS2, RGS16, RGS5, RIPOR3, RNASE1, RORA, RRAS, SAMHD1, SCARB1, SCD, SCD5, SCUBE3, SELENBP1, SELENOP, SEMA3B, SEMA6A, SERPINE1, SERPING1, SFRP4, SGCE, SGK1, SH3D19, SH3YL1, SIGLEC1, SIGLEC11, SLC23A2, SLC29A1, SLC40A1, SLC6A9, SLIT2, SLIT3, SMTN, SOAT1, SOCS3, SPARCL1, SPON1, SRGN, ST6GALNAC6, STAB1, SUN2, SVEP1, TAGLN, TAMALIN, TBX3, TCEAL4, TCF21, TCIM, TFPI, TFPI2, TGFBR2, TGM2, THBS1, TIMP3, TINAGL1, TLE2, TM4SF1, TMEM179, TMEM200A, TNFAIP2, TNNC1, TNS2, TP53I11, TPM1, TSPAN7, TXNIP, UBL5, UGCG, USP53, VAT1L, VEGFA, VSIG4, VSNL1, VWF, WHRN, WNT4, ZFP36, ZNF117, ZYX
